Paper: PMC6616918
Source: Rummagene, which extracts columns of genes from supplementary tables. Genes are given as human symbols even where the study used another organism, and not in the table's order.

Column: antioxidants-08-00169.nxml--Isoform
Caption: glutathione enzyme system (glutathione reductase (GR), glutathione (GSH), and oxidized glutathione (GSSG)) of GPx (**Table 1**)  Glutathione peroxidase (GPx) isoforms in mammalian cellsGPX1GPX2GPX3GPX4GPX5GPX6GPX7GPX8
Genes (8): GPX1, GPX2, GPX3, GPX4, GPX5, GPX6, GPX7, GPX8
